Paper: PMC5987482 (part 10 of 15)
Source: Rummagene, which extracts columns of genes from supplementary tables. Genes are given as human symbols even where the study used another organism, and not in the table's order.

Column: 12864_2018_4810_MOESM3_ESM.xlsx-Intersection_UP_DOWN-Table_S3_Gene_enrichment_analysis_of_DEGs_from_the_CCHCR1_cell_lines_based_on_RNAseq
Genes (595): SLC39A1, HTR3A, TMPPE, LIMD2, PTK2B, STX11, ZNF677, MAPK15, CLMB, NMNAT3, ADPRH, AGAP9, SYT16, PGBDF, DDX60, PRKAG2, DYNLT2, CLUL1, ZNF777, ADCY7, ZNF862, CFAP61, PLXNC1, BSPRY, PRDM7, RSPO3, SPTSSB, BEAN1, AKNA, RAB33A, MPL, ADAMTS1, LRP5, CACNB1, FAM110C, PAOX, TMC6, PRSS8, SPMIP8, FGD4, ARHGDIG, FAM124A, ABHD1, TFDP3, RBP4, TTLL3, ZNF500, S100A7, MAOB, HLA-DRA, SCARA3, USP20, KLRK1, IKZF5, HMGCLL1, NXPH2, ADCK1, CDC123, WDR73, LRP1B, EPPIN, RFX1, STXBP1, VSNL1, DKK3, ENTREP1, MAP1A, BIN3, RNF144A, IGSF10, KCNJ14, SH3PXD2B, ACD, FAM149A, ABHD17A, GLB1L, TPPP, SLC14A1, PPP1R26, TMEM184A, ST6GALNAC2, ZKSCAN4, IMPDH2, PRKCD, UBTD1, FAM120C, ARFRP1, CYP7B1, CTSO, CLIC5, INS-IGF2, TVP23A, PGF, PUDP, HIF3A, TXNRD3, MISO1, ZNF20, VDR, SLC2A4, ZER1, CCT5, ABTB2, ZNF681, MAPK4, ZFP42, CRYM, NOG, ZNF160, ARG2, C1QTNF3, GCNA, FBXO15, RGS5, MAPKAPK3, ITGAL, ZP3, CD99L2, NECTIN4, ITGAX, SEPTIN4, THEM6, RANBP3L, ZNF878, USP35, CNTN1, NAAA, SHISA4, COL2A1, RIMBP3B, UTP15, PLCD1, HECW2, LIPT2, SPACA5, ACSS1, CYP2U1, SNCG, PDE1B, DOLK, ODF4, CYB561D1, CHRNA10, ZNF543, VIPR2, ADRA1B, ETV4, ZNF747, MAP1LC3A, FBXO41, SRM, GFI1, ZNF583, INHBE, ZBTB47, MED25, ACADS, SPSB4, B3GALT4, PRSS3, PWWP3B, OASL, ZNF844, GRHL3, PCOLCE, TCEA2, POU5F1, NANOS3, ZNF135, PTAFR, DMRT2, DNAJB5, DDX41, ACE, STAT6, PLXNA4, AIPL1, ADHFE1, ZNF420, LY96, RASAL1, VEGFC, UTY, FXYD6-FXYD2, SIK1, CD70, TMEM191C, GAS7, VAMP5, RNASE1, RIGI, ZNF91, DNER, ZNF169, ZNF287, IL20RB, FER1L5, KRTAP19-1, ECHDC3, GEMIN2, PTCH2, PCSK4, DNAJC25, PNMT, LRRFIP2, RAB43, ZNF385C, FGF5, DNASE1L2, FOXE1, TSPAN11, G6PC2, ZNF572, NR6A1, TMEM200B, NAP1L2, DECR2, TAS2R20, PPFIA4, LILRB1, PDE6B, MYLK4, ANXA9, TMEM63C, PAK3, AGBL2, PRICKLE4, HTRA1, COL25A1, RIBC1, NGEF, RPUSD4, HLA-DPB1, BEX5, FBLN7, MX1, SNTG2, CNTFR, NGDN, CABP5, MYPN, PPID, MAMSTR, HCAR1, CARD9, PRPH, LRRC45, ANKMY1, SLC4A8, NOS1, HCST, GSDMD, ZNF792, TRPM3, TMEM176B, PLCB3, ARHGAP24, LY6K, NRBP2, CDK18, KCNA7, ZNF860, MGAT5B, HSD11B2, RHOJ, CCDC180, KRTAP21-2, CPNE9, ECT2L, BCL3, SORBS1, KLF17, MLH3, PALM2AKAP2, B3GNT9, MKX, ZFHX2, TLR3, CCDC73, HMCN1, GCC1, IGSF9, CYBB, TMEM63A, SERHL2, GDF9, SYDE1, PRRT1, DAAM2, IGFBP4, SLC5A5, WDR97, MEFV, WDR72, PGAP3, RCN3, MAOA, RYR1, DYNLRB2, RAPGEFL1, LTB4R, IRF2, CCDC170, SLC26A4, PLEC, RASSF2, DYNLL2, ENPP6, MRO, TRIM72, ANKDD1A, RBM3, LRRC37A3, SORCS1, RNF207, CDH1, CAPN5, ZNF253, ICOSLG, LMTK1, TSPAN2, SCN8A, TMEM178A, E2F8, PCDHA9, MVB12B, SLC9B1, ZNF737, FGD3, SLC13A4, CABCOCO1, ADAP1, NOS3, PI3, C10orf67, NCCRP1, ACOT4, BRSK1, CA11, PLXND1, KLHL28, KLB, RAB19, PHYHIPL, BARX1, NAGPA, FGL2, MTCL3, MINK1, EFCAB5, KCNE3, ZNF486, AP3B2, SNTB1, THBS4, CRYAB, MYOM3, PES1, RAMP1, LRCH3, MOB3C, KRTCAP3, LMO2, SLC30A10, CLDN7, GBX2, GAL3ST4, TMEM150A, ANK1, ANKRD23, MESP1, ACER2, PRSS53, FFAR2, MSH5, SVEP1, ZNF688, SNU13, HCFC1R1, TESMIN, CELSR2, PDK4, PARP3, IRF5, RAD9B, TPRG1, AMT, ZNF423, SYCE3, PCDH1, PSMB8, SEC24B, TIGD4, GGTLC2, PCDH11Y, GPR85, PPM1M, INVS, MCAT, UNC5CL, NR5A2, LRRC20, ZNF667, DNAAF6, ASB16, FKBP15, TTC21A, CFAP53, CIMAP3, FREM1, ZNF408, MYLK, BMERB1, IL22RA1, PCSK9, RHBDL3, NOL3, TIGD2, BMPER, KLHL24, KCNQ2, TEDDM1, VPS9D1, AZGP1, LIF, MNMIP1, AMOT, PHF2, FRS3, RAVER1, SCUBE2, FRMPD2, TDRD7, PRICKLE3, DAPL1, PDSS2, TAF1L, GRAMD1C, LPAR6, WT1, TNR, CD44, C8orf34, FHIP1A, FGF23, PRIMA1, SLC25A34, ZMYND10, STK10, PMFBP1, CLCN5, NUPR1, PRRT2, CCNI2, ZNF83, PALM, NKX2-3, KLF10, SLC45A3, CELSR3, ZNF335, DPF1, CFAP299, NAA35, DOHH, NT5E, UBALD1, CFAP70, ZNF117, ANKRD37, USP51, MAPRE3, DORIP1, IGSF8, GAB3, PRAME, PRAC2, ZFYVE27, SNAI2, PJVK, GHR, ZNF497, SYNDIG1, F8A3, RDH12, ABAT, CC2D2B, KLLN, C17orf100, RRAS, DNAAF4, C1orf53, SLC16A13, PNPT1, ZFP41, SNED1, ZFPM1, MMP15, NLRP3, FAM156B, PTPRM, PLCB2, VN1R2, GPR137C, ZNF816-ZNF321P, BRME1, TCEAL2, ITPRID1, DYRK3, CCDC87, PPEF2, DYNLT2B, GPRASP1, CXCL1, IGSF11, ST8SIA6, EPB41L4A, ZNF600, CERKL, ARHGEF35, SLC2A10, SYNJ2, GFRAL, MVK, TSPAN4, KIAA1958, ZNF354C, DENND4C, FAM50B, PRKN, BRICD5, PDGFRA, ZNF391, RBM43, TBC1D16, GMCL1, EFNB3, LCE1D, ZNF439, OXCT1, DCHS1, NPAP1, ZNF816, LRRC75A, GRIK4, C19orf81, CENPI, PAK5, SYDE2, SACK1B, MEI1, BAGE5, AQP3, CYP2S1, EPB41L1, NIPAL1, BARX2, DLX1, PACRGL, FSTL4, C11orf68, ATP6V1B1, MINAR1, DGKQ, APBA1, BMP3, IL12A, CCNO, ZNF165, HACD2, PLEKHG6, PSTK, NTRK2, CRB3, IRS4, ZBTB17, AIRE, POU2F2, MED15, CRPPA, ZNF484, MAN1C1, HMX2, PIP5K1B, CERS1, RFXANK, MAPK8, RTL10, OCEL1, STON1-GTF2A1L, ABCA7, SDR16C5, BRIX1, PELI3, SOX18

Column: 12864_2018_4810_MOESM3_ESM.xlsx-Intersection_UP-Additional_file_3_Table_S3_Gene_enrichment_analysis_of_DEGs_from_the_CCHCR1_cell_lines_based_on_RNAseq
Genes (152): NUPR1, DLX1, LTB4R, SYDE2, VN1R2, SLC14A1, VDR, CNTN1, KLLN, LRRC37A3, BRIX1, RAPGEFL1, DYNLL2, ZP3, LRRC45, ANKDD1A, SNCG, GCNA, PRKAG2, ENPP6, KLB, PDSS2, SERHL2, HCAR1, INHBE, WT1, RHOJ, KRTAP21-2, PES1, BRSK1, PELI3, SIK1, TNR, E2F8, VSNL1, SLC13A4, ZNF484, UBALD1, TMEM150A, S100A7, AIPL1, SLC39A1, FAM124A, PRKCD, DNAAF6, PI3, TIGD2, KLHL28, CPNE9, IMPDH2, TMEM191C, SLC2A4, ZBTB17, TMPPE, RCN3, NAP1L2, ABTB2, SRM, SLC26A4, DGKQ, SLC45A3, SNU13, CCT5, PTCH2, STK10, BEX5, NGDN, FAM120C, MED15, CD44, ETV4, PALM2AKAP2, FGL2, RFXANK, MED25, SH3PXD2B, RFX1, KRTAP19-1, TSPAN2, PSTK, NPAP1, PLXNC1, PCDH11Y, TPPP, RAVER1, PCOLCE, MVK, MINK1, WDR73, GSDMD, SLC25A34, GCC1, FRS3, CTSO, C11orf68, PNPT1, ZFHX2, RPUSD4, BRME1, THEM6, C1orf53, NAGPA, ZNF777, KLF10, CERS1, SNTB1, CYB561D1, ZNF335, PAK5, PLCB3, PTAFR, ADAP1, ABHD17A, NECTIN4, LILRB1, RBM3, ADCK1, RTL10, MAP1A, GHR, ZNF543, GEMIN2, MCAT, ARG2, ZNF169, PACRGL, UTP15, OXCT1, BARX2, CDC123, PPID, SPSB4, POU5F1, CC2D2B, LRP5, PRAME, TVP23A, DOHH, PWWP3B, DPF1, IKZF5, ZNF420, ZNF408, DDX41, TRIM72, EPPIN, GLB1L, KCNQ2, KCNJ14, ITGAL, MAPKAPK3, EPB41L4A

Column: 12864_2018_4810_MOESM3_ESM.xlsx-Intersection_UP-Unnamed_2
Genes (51): ZNF169, RFX1, STK10, SLC45A3, BRSK1, LILRB1, MINK1, ENPP6, TSPAN2, WT1, SIK1, ZNF543, INHBE, ZNF777, ZFHX2, TVP23A, CCT5, KCNQ2, IKZF5, ZNF484, POU5F1, VN1R2, ZP3, MAPKAPK3, E2F8, PRKCD, PCDH11Y, PSTK, PAK5, KLB, SLC39A1, TMPPE, ZBTB17, LRRC37A3, ADCK1, SLC13A4, THEM6, FGL2, KLF10, ZNF335, DPF1, KCNJ14, ZNF408, MVK, TMEM150A, PCOLCE, PTCH2, NECTIN4, TMEM191C, ZNF420, PLXNC1

Column: 12864_2018_4810_MOESM3_ESM.xlsx-Intersection_DOWN-Table_S3_Gene_enrichment_analysis_of_DEGs_from_the_CCHCR1_cell_lines_based_on_RNAseq
Genes (443): ZNF160, CCDC87, TMEM63A, UTY, CHRNA10, FAM110C, NR5A2, MAOB, C10orf67, SPACA5, MKX, SNTG2, IL22RA1, SLC4A8, LMO2, PNMT, RAD9B, LRRC75A, PCDHA9, PPM1M, NOS1, PAK3, ATP6V1B1, BMPER, NTRK2, ZNF385C, WDR72, CXCL1, ZNF253, TEDDM1, SOX18, ANKMY1, FHIP1A, LCE1D, ECHDC3, PUDP, HTRA1, DKK3, SLC2A10, FGF23, ZNF423, SORBS1, RDH12, FAM149A, MAPRE3, FGF5, PALM, RAB43, ACOT4, SLC9B1, MOB3C, CCNI2, CLMB, ZNF583, NAA35, MNMIP1, ADAMTS1, CFAP53, ADCY7, MAPK15, ZNF688, HMX2, NAAA, SPTSSB, MEFV, TFDP3, COL2A1, ZNF486, RSPO3, ACADS, MRO, ITPRID1, AMOT, CD70, BRICD5, ZNF677, C8orf34, FAM50B, TIGD4, MAOA, PSMB8, PCSK4, CFAP70, SLC16A13, POU2F2, SCUBE2, TXNRD3, PRSS8, GPRASP1, DNER, MGAT5B, ZFP41, ZNF816-ZNF321P, PGBDF, LY6K, SYT16, LRCH3, HECW2, CENPI, CYBB, USP35, FBXO15, CCDC170, RIGI, RBP4, VPS9D1, DYNLT2B, KLHL24, STAT6, NIPAL1, ZNF792, BMP3, MINAR1, IGFBP4, CNTFR, TESMIN, FKBP15, PARP3, CIMAP3, AKNA, CA11, ZER1, DOLK, SNED1, AQP3, NCCRP1, SCN8A, PRAC2, ARFRP1, FBLN7, ST6GALNAC2, MVB12B, HSD11B2, PDGFRA, NT5E, KCNA7, ICOSLG, ZNF117, FBXO41, TSPAN4, ADPRH, ASB16, PGF, ARHGAP24, ZNF354C, FAM156B, SYCE3, PRRT2, ZFYVE27, ZNF391, ANXA9, TDRD7, NLRP3, GBX2, PRRT1, TMEM176B, PPFIA4, ZNF500, CFAP61, PLXND1, B3GALT4, LPAR6, GFRAL, STX11, MAMSTR, CRYAB, ACD, TCEAL2, ABHD1, LIPT2, DENND4C, C19orf81, ACER2, SVEP1, APBA1, PLXNA4, GRAMD1C, ACSS1, PJVK, INS-IGF2, UBTD1, DAAM2, C1QTNF3, PDE6B, DYNLT2, MEI1, IRF5, RYR1, KIAA1958, TMC6, HLA-DRA, WDR97, BARX1, DNAJC25, DMRT2, DECR2, ANK1, RAB19, VEGFC, PTPRM, HMCN1, OASL, ZBTB47, ZNF737, AP3B2, TTLL3, PRICKLE3, F8A3, THBS4, ODF4, ST8SIA6, FRMPD2, KLF17, SNAI2, ZNF439, SYNJ2, PRDM7, BEAN1, KRTCAP3, RASSF2, NOL3, MAP1LC3A, ADHFE1, PCDH1, PDK4, LIF, CLCN5, CABCOCO1, SEC24B, TMEM178A, NR6A1, CCNO, HLA-DPB1, PAOX, ARHGEF35, STXBP1, SACK1B, NMNAT3, PMFBP1, GPR137C, CD99L2, TMEM200B, CCDC73, PRKN, NANOS3, FER1L5, ZNF844, ZNF20, MYPN, ITGAX, MESP1, HTR3A, BAGE5, MYLK, ECT2L, RHBDL3, RANBP3L, ZFP42, SPMIP8, HMGCLL1, SLC30A10, USP51, MAN1C1, AMT, TAS2R20, TCEA2, ACE, CACNB1, CDH1, SDR16C5, ANKRD23, MPL, FGD3, PLEKHG6, PRPH, PRSS53, DNAJB5, FREM1, ZNF878, RNF207, ZNF165, PGAP3, CARD9, RBM43, LY96, CELSR2, INVS, IL12A, MAPK8, GFI1, ZNF862, DNAAF4, KCNE3, MTCL3, CYP7B1, KLRK1, STON1-GTF2A1L, PRIMA1, ZNF83, FOXE1, HCFC1R1, RRAS, VAMP5, BMERB1, NOS3, NXPH2, PLCD1, FGD4, PLCB2, RNASE1, BCL3, UNC5CL, HCST, DDX60, DORIP1, GAS7, LIMD2, SLC5A5, GRHL3, COL25A1, CAPN5, ZNF667, NRBP2, FFAR2, BSPRY, CELSR3, C17orf100, ZMYND10, PRICKLE4, TSPAN11, GGTLC2, ZNF497, ZNF816, IGSF8, LRP1B, USP20, SORCS1, MX1, IL20RB, CABP5, ZNF572, HIF3A, OCEL1, ZFPM1, RNF144A, TTC21A, IRF2, DYNLRB2, CYP2S1, PTK2B, TMEM184A, ZNF681, MYOM3, MYLK4, CFAP299, LMTK1, FSTL4, AGBL2, MLH3, PPP1R26, RAB33A, BIN3, GPR85, IGSF9, ZNF135, EPB41L1, CYP2U1, NGEF, GDF9, ABCA7, AIRE, PDE1B, GAL3ST4, ADRA1B, FXYD6-FXYD2, HACD2, ARHGDIG, CDK18, GMCL1, NOG, PIP5K1B, SHISA4, RIBC1, SYDE1, CRB3, CLUL1, DYRK3, ZNF287, MAPK4, RIMBP3B, G6PC2, GRIK4, NKX2-3, ZNF91, B3GNT9, TBC1D16, TPRG1, CLDN7, EFCAB5, RAMP1, DNASE1L2, TAF1L, ZNF747, PHYHIPL, IGSF10, CERKL, RGS5, ABAT, AGAP9, PCSK9, MSH5, PPEF2, LRRC20, MMP15, CLIC5, ZNF860, MISO1, ENTREP1, RASAL1, TRPM3, ZKSCAN4, GAB3, LRRFIP2, SEPTIN4, PHF2, ZNF600, TMEM63C, EFNB3, AZGP1, CCDC180, PLEC, CRYM, IGSF11, TLR3, SYNDIG1, VIPR2, ANKRD37, DCHS1, SCARA3, DAPL1, IRS4, CRPPA, PRSS3

Column: 12864_2018_4810_MOESM3_ESM.xlsx-Intersection_DOWN-Unnamed_2
Genes (195): ZNF681, ZNF91, MISO1, ZNF117, GRIK4, ZFPM1, CNTFR, ZNF600, ZNF423, DCHS1, USP20, ZNF500, PCDHA9, TMEM63C, RNF207, ZNF583, ZNF83, FGD3, KCNA7, SPACA5, ZNF667, ZNF792, TSPAN11, ZFP42, SVEP1, AIRE, PAK3, SLC4A8, TMEM200B, IL22RA1, HTR3A, GFRAL, FFAR2, CRB3, CHRNA10, HACD2, CACNB1, TMC6, SNED1, ZNF160, ZNF862, TTC21A, MAPK4, PIP5K1B, ANKMY1, CDK18, EFNB3, TAS2R20, PLEKHG6, ZFP41, TMEM63A, SLC5A5, TMEM184A, PRSS3, GPR137C, POU2F2, ZNF135, RAB43, ZBTB47, COL25A1, SORCS1, SOX18, ITGAX, TMEM176B, ZNF572, MINAR1, RNF144A, FER1L5, ZNF391, SNAI2, HTRA1, ZNF497, ZNF253, CELSR3, KCNE3, PRRT2, MKX, CLDN7, ACER2, CLUL1, FGD4, DNER, BAGE5, TFDP3, USP35, IRF5, ODF4, ARFRP1, RAB19, MGAT5B, FAM156B, GPR85, B3GNT9, UTY, GFI1, DMRT2, PRRT1, IGSF11, ST6GALNAC2, ASB16, ECT2L, DKK3, ZNF287, HLA-DPB1, NXPH2, CD70, MAPK15, PRIMA1, PLXND1, IGSF9, PRSS8, ZFYVE27, IGSF8, ZNF688, MTCL3, GRAMD1C, NIPAL1, RAMP1, VIPR2, ZNF354C, HMX2, BRICD5, ANKRD23, TCEA2, SDR16C5, MYLK, ANKRD37, DYRK3, PGAP3, CFAP70, KLF17, NGEF, SCN8A, SPMIP8, THBS4, CELSR2, PDK4, PRICKLE3, PTPRM, ABHD1, ZKSCAN4, ZNF677, SHISA4, LPAR6, SLC16A13, LMO2, PRICKLE4, HECW2, ZNF737, UNC5CL, SCUBE2, ZNF486, MAN1C1, ZNF439, ZNF165, HCST, SLC2A10, TSPAN4, ST8SIA6, B3GALT4, GAL3ST4, TMEM178A, DNAAF4, ZNF20, CYBB, MPL, FBLN7, KRTCAP3, ICOSLG, ZNF844, MYLK4, USP51, RAB33A, TEDDM1, LY6K, BARX1, PLXNA4, SCARA3, LMTK1, RRAS, ZNF860, FBXO15, ZMYND10, CD99L2, SLC30A10, TRPM3, PCDH1, ENTREP1, FBXO41, ZNF385C, NR6A1, NR5A2, CA11, LIMD2, DENND4C

Column: 12864_2018_4810_MOESM3_ESM.xlsx-mRNA_surveillance_in_3N-Unnamed_13; 12864_2018_4810_MOESM3_ESM.xlsx-mRNA_surveillance_in_3N-Unnamed_16
Genes (47): ALYREF, PABPC3, PABPC4L, SMG5, PABPC1, NCBP2, MSI2, CPSF7, CPSF3, CPSF1, SMG1, SRRM1, RNGTT, PABPN1, EIF4A3, PPP2R3B, CPSF4, PPP2CA, ETF1, PAPOLA, PABPC1L, PCF11, RNMT, CPSF6, PPP2R2A, PNN, CASC3, PPP2R5D, PAPOLG, PPP2R5A, DAZAP1, PPP2R3C, MSI1, PABPC4, FIP1L1, PPP2R5E, GSPT2, PPP2R5C, SMG7, ACIN1, PAPOLB, PPP2R2D, CPSF2, PPP2R5B, GSPT1, PPP2CB, PPP2R2B

Column: 12864_2018_4810_MOESM6_ESM.xlsx-comb_NonRisk_up-Table_S6_Haplotype_specific_gene_enrichment_analyses_based_on_re-extracted_DEGs_of_the_CCHCR1_cell_lines_Combined_Non-risk_UP
Caption: data from Iso1Non-risk and Iso3Non-risk (comb_Non-risk), and from Iso1Risk and Iso3Risk (comb_Risk) (Additional file **6**)  Table S6. Haplotype specific gene enrichment analyses based on re-extracted DEGs of the CCHCR1-HEK293 cell lines. The DEGs were obtained from the pooled data of Iso1Non-Risk and Iso3Non-Risk, and Iso1Risk and Iso3Risk compared to the controls (wildtype and vector). The DEGs (comb_Non-Risk, comb_Risk) were analysed using the KEGG pathway analysis of WebGestaltR. Summary of the gene enrichment results among the mock DEGs lists. (XLSX 2314 kb)
Genes (1135): DNAJB4, TMEM121B, CFAP69, FOSL1, CKMT1A, SNU13, RABGGTA, STAM2, BUD23, CMPK1, NDUFS6, LOXL1, PNN, ZNF282, FGF20, KIF23, PHF7, XPC, DCTN4, HHIP, IGF2BP1, FBXO11, HOXA13, CCNB1, B3GNT4, MESD, MC1R, ZFYVE26, TIMM50, TENT5C, CDC123, HOXD1, TSLIG3A, CHMP4A, CHMP7, YLPM1, RABEP1, BCL2L12, CCND2, TYW1, USE1, ERVV-1, SCAMP2, KRT6C, PPIB, COQ3, ENAH, CDC42EP1, ACAP1, NEDD8-MDP1, CDC42BPB, AATF, LDLRAD3, PGGT1B, GLIS3, THAP1, SMARCC1, MOCS1, ANXA2, PISD, SYDE2, PURB, HSPD1, XPO5, NOL9, SLC16A10, NXPE3, FAM124A, PTPRB, HADHA, BCL9, CACNA2D3, FTH1, POGK, NUCLEOLIN, IVNS1ABP, GRK3, ARMC10, ARPC5L, COMMD4, RRP15, MAP3K2, SLC4A11, ARF6, KCNQ5, AP5S1, PLIN5, PGRMC2, DGCR8, MRPL16, SLC25A14, DCTD, SLC16A12, PEF1, CELF2, LEPROTL1, PPA1, ARFGAP2, RAVER1, DGCR2, DMKN, SNW1, PCBP1, NUGGC, MYDGF, TNPO3, IGFL3, TM2D1, NSMAF, FAT4, KHDRBS3, IKZF5, HTATSF1, KIF20A, PDLIM3, RAB6C, PLSCR1, KTN1, ZNF416, SRP54, AASDHPPT, TUBD1, NPHP3, ZYX, PPRC1, FAH, RAE1, EIF2B4, H2AC14, CLK4, SGK1, PLGLB1, CCHCR1, MNAT1, PTAFR, CHRNE, RPS16, ARID3B, VDAC2, CDKN2AIP, SSR3, KIF4A, TLL1, TM7SF3, SUPT16H, SIK3, KAT2A, FASTKD1, CCT5, PELI2, DNAJC2, ATF4, CASP7, MTCH2, MORF4L1, FAM151B, DNMBP, EIF4B, ZNF18, ELAC2, MINK1, WDR46, PES1, DNAJC5G, ZPR1, UQCC4, RASGRF2, REXO4, NFS1, NUDT9, AIPL1, VAX1, PCBD1, NIFK, SP2, PITPNA, BAZ2A, BLOC1S2, MTUS1, GLUL, SULT4A1, PHETA1, ACTG1, LUZP1, TRPM1, EIF3D, CACHD1, ST3GAL4, DNAJB11, MFN1, KRTAP19-1, PRKAA2, GORASP2, EPPK1, PPP1CB, MEMO1, TSEN15, YARS1, MYH9, HNRNPA1L2, ERO1A, MNT, ZNF410, LEAP2, ATL2, MRTFA, SURF6, TTC27, MAP4, SLC35E2B, AXL, CTDSP2, SMARCB1, PSTK, TRAPPC6B, RGMA, RUFY3, WDR41, BCL2L2-PABPN1, KRT18, CRELD2, UNC45A, NDUFAF7, DMRT3, TCP11L2, PYGL, TAF5L, NHP2, ZBTB2, TLCD4, SLC48A1, LPCAT3, RHOG, UBL3, PPT2, PREB, KLHL20, XTBD1, ATP1B2, LPAR1, DDX55, MND1, RPL17, CWC22, UBAP2, SIGMAR1, GMPS, VMAC, AMOTL1, DELE1, FPGT-TNNI3K, COX20, KPNA2, IKBIP, MAPKAPK2, RPL4, ABHD17A, GOLPH3, RNASEH1, NDC1, KYAT1, EDIL3, ENO1, GPAA1, GEMIN2, ORC2, CDH7, EP300, ZEB1, NLRX1, PFAS, NEU1, SIN3A, DUSP7, METTL13, SUSD4, MARK3, ABCA13, PAWR, KRT6B, AP1M1, SRM, FOXO3B, NECAP1, NOP58, TRMT10C, SIVA1, POLH, HSPA8, RNF113A, MAFK, SAA2-SAA4, DGKB, BAIAP2, RTRAF, LRAT, TATDN2, COL4A1, FKBP11, TRMT9B, PDS5A, PXMP2, BZW2, NOL6, EIF5, PEG10, ACAT1, SRRM4, HNRNPH2, POFUT3, ERI3, NLK, GNPNAT1, TMEM177, DHRS7, MDFIC, NT5C3A, SERPINB13, CRIM1, HINFP, ATF1, STON2, ECHS1, SLC6A6, NCAPG2, MED14, TOMM22, SOBP, KANSL1L, PPFIA1, MACF1, TUBGCP4, RTL10, CAMKK1, UBE3B, RPL28, THEM6, PDXP, ZNF124, MRPL2, DDX39A, TNPO1, SNX1, GPATCH4, KAT7, STEAP1, SAMD3, TIPARP, TMEM219, PDSS2, NDRG2, KIAA2013, UTP3, VPS54, NXF1, AMER3, RFNG, LRSAM1, ZNF551, WDR43, ARK2N, CXXC5, UBP1, PTCH2, INTS13, ZNF592, POLE4, RNF19A, ZNF317, NRG2, IPMK, ZNF169, MSL2, C12orf43, KCNS3, SNRNP48, TMED10, RYK, CSDC2, TSHZ2, TUBA1C, FST, MED26, ABCB5, COQ2, SPRY1, RUVBL1, HEPACAM, IFI27, HNRNPH1, ARHGAP8, SLC35D1, CDH24, DNAAF2, CNTN4, UBLCP1, TIPIN, HSPA5, TJP2, BRIX1, ELOA, RILPL2, SPRR2E, FAT1, CCND1, PDE10A, SART3, AMPD2, LTK, TRAIP, GAS2L3, SNRPD3, TWF1, TRPC5, LYPLAL1, HCN1, NGDN, DPYD, PTTG1, SLC35A4, GPI, REEP6, PRAME, GPN3, TUBGCP2, SMG5, BAHD1, SHMT2, ELK4, RGS16, RSAD2, NEK3, DDX1, PPP1R15B, MAPKAPK3, SGMS2, GSPT2, CHSY1, PFN2, MEIS1, ZFP69B, RARS1, COL7A1, DDX24, BUD31, SCGB1D2, GPR50, ANAPC1, RDH11, HOXB13, GOLT1A, EXTL3, MTMR4, PPP4R3A, HOXD13, CSNK1G2, CDC25A, CD14, TRMT13, PUSL1, PRMT6, OXA1L, CYFIP2, ARF3, EIF3L, MRPL15, IPO4, OGT, G3BP2, MKRN2, RBMS2, ESS2, YBX3, RCHY1, EIF1AX, PXMP4, DHX37, CCN2, IPO5, ZDHHC18, LAMTOR1, EIF1, C14orf119, PNPT1, ATP6V1E2, SBNO2, NUFIP1, KLHL29, NFKB1, ZNF454, PELI1, TTC1, TRA2A, RPUSD1, SCMH1, UPP1, CDCA5, RPLP2, RPRM, BCR, RDH14, RDH10, RBM14, SLC1A5, PDHA1, WDR17, FAM120C, LTB4R, NSFL1C, RND3, RFXANK, SNCG, IFRD2, WSB1, TATDN1, RBM3, PI3, GID4, HDGF, SLC7A1, UNK, DDX6, TRPM7, UTP14A, HSPA9, NCKAP5L, SCPEP1, RNF43, HOXD9, TRIM6, ZNF550, PI4K2A, NACA, CCAR2, SET, TRIB2, ATG2A, RPS8, TICAM2, SF3A1, NCKIPSD, TTLL4, NDOR1, DTD2, ETV4, FAM89B, FANCL, CDR2L, TRIM13, ABCF2, KIAA0586, MICAL2, GTF3C2, PRPF31, CDCA4, NOP56, SYPL1, OSGIN2, RPLP0, ANP32E, CCN1, PARS2, CD68, PLTP, PLOD3, ANKLE1, ENPEP, WARS2, OSBP, ZFR2, CLYBL, DDX3Y, LRRC59, VARS1, ISCA1, IDH3G, ISY1, ZNF70, POLR1F, LRTOMT, SMAGP, ARMH4, SRSF5, FABP5, UBXN7, TRIM9, HSP90AA1, PDE12, ZNF99, EPRS1, RAB9A, HTT, SAMD4A, TAFA5, PANK3, NDUFAF3, MBIP, TTLL5, TOP1, KATNBL1, METTL17, IRAK1, BECN1, PDCD2, TMEM150A, SLC22A17, DNAJC3, FKBP4, APBA2, NSD1, RRP8, ZCCHC12, VIM, FBXL18, ATP5MF, SLC36A1, RAB11FIP4, CTNNB1, CUL1, AGPAT5, FAF1, ZC3H8, RAI14, POP1, PSMC5, MVK, KLHL28, SLC25A6, UXS1, RCL1, TMX1, EIF3H, AGMO, SLK, SKIC2, LIMK1, ERLIN1, PTK2, GPATCH11, CALCB, RELA, CDH11, KRTCAP2, MCIDAS, TMEM167A, CPSF7, TVP23A, ZFX, CBX4, KRI1, HLA-A, GLDC, ACTN1, DDIAS, LDHB, FLNB, UBIAD1, GFPT1, NSD3, EBAG9, RADIL, TRIM65, BTBD7, WDR45B, CACNA2D1, PCDH18, PROK2, OSGEP, SERPINH1, CYB561D1, SMG8, PUS7, SLC35E1, SDF2L1, DNAJC14, LANCL1, HSPB1, EXOC6, NCBP2, PBDC1, USP2, ARSJ, CCDC117, ASPHD2, DCUN1D1, ZNF543, MGAT2, PKN2, RAB6A, NRIP3, TCP1, SEH1L, MAPK1, NEDD8, DYNLL2, ALPP, ZNF407, GM2A, WDR36, SLC39A9, GSTM2, PAK1IP1, TLL2, LRFN4, TMEM147, RTN4IP1, TARS3, THOC3, LTV1, ALKBH1, ADISSP, RAB21, ERP29, EML6, EEF1G, ECE2, MTIF2, PHF23, CDO1, DDAH1, EGR1, DNAAF3, NEFL, HDAC4, MRPL10, MAF, BEX5, MTHFS, ZNF821, PALM2AKAP2, ETFDH, PEX13, ACO1, STN1, NANOGNB, ATXN7, RHEBL1, BNIP2, WDR73, RTEL1, MCRIP1, MRPS5, DCP1B, ZNF460, NEFM, MTHFD2, AKAP8, AFG3L2, PWWP3B, ESYT1, TRERF1, RNF139, TCAIM, SMIM13, CATSPERQ, EFNB2, CSK, ALAD, CCDC85B, CHORDC1, SMAD3, CERS1, KRT16, HEG1, ALYREF, VSIG1, ARPC4, NAA30, MYG1, ASRGL1, RHOB, RPS29, RPS12, SLC35E3, RNF2, SRPK1, SF3B2, SLC13A4, TFB2M, MRPL1, KPNA3, NDUFS2, PDE6D, MRPS35, TMEM70, RPS4X, GRB10, CDC42EP3, STXBP4, SRSF8, CDC23, PROCR, VMA21, STAT1, PWP1, TKT, CXCL5, PARP8, LMOD1, DRAM1, ST13, DMWD, MAP4K5, ADCK1, FAM162A, EIF4ENIF1, DLX1, KCNJ14, STARD7, ANP32A, LYAR, OTUD4, PIK3R3, ARL5B, MXD3, KLHL21, CHRNB4, POLM, DGKQ, YY1AP1, PDAP1, RHBDL2, GALNT2, PRDX6, NRDC, UCK2, EPB41L4A, PTPRJ, ZBTB17, ASMTL, PRMT5, UBE2E1, DDTL, PAFAH1B1, SPRING1, CKMT1B, CPSF3, ATP6V0A2, MYO1E, MTERF4, TSGA10, MRPS30, ARIH2, POLR2L, ICMT, MAML1, ENTPD6, ANKH, GMFB, GATAD2A, NUDT15, NR2F6, HELLS, CLPTM1L, SP3, RACK1, USP3, SECISBP2, ATPSCKMT, RXRB, MC4R, RBM25, ZBED8L, NFKBIZ, ALS2CL, SERHL2, ST8SIA4, PHYKPL, SLC66A3, PTGER2, EOLA2, PTRH2, MATR3, C1orf159, GCC1, METTL2B, TNFAIP1, OTUD3, DHX15, SOX2, SYNCRIP, CRTAM, DDX41, COPG1, ICE2, LSM11, TBC1D7, ATP6V1H, PCNX1, S100A8, MDH2, CRYZ, EMP1, ZGRF1, TBX1, GLUD2, TP53BP1, TMEM87A, BAG2, IMP4, CABP4, RPUSD4, UTP15, ENTPD4, ANAPC7, REEP4, ZNF326, KITLG, DNAJB9, VASH1, HCN3, PXDC1, RLIG1, IGFBP5, KRT17, ATIC, TMEM186, CASC3, ZNF777, ARV1, TPM1, CEP104, FGL2, BSN, SYNJ2BP-COX16, ASCC3, REPIN1, AP4S1, RPP25L, BET1L, RHOA, MAPKAPK5, SETD3, SMYD3, ARAP3, MT2A, MARK1, GPN2, ZNF12, SLC75A1, TGFBI, SULF2, ABHD2, DOK6, SLC6A15, TRAPPC12, CSNK1G1, TNFAIP8, BRMS1, NFRKB, SYNM, HYPK, CCDC71L, NANS, GPAT4, PAN3, PANX2, MRC2, DUS2, MLLT6, ZNG1A, GNG5, MMP13, NET1, AMD1, IMP3, RIOK2, EIF4A1, NOAZFP, TFDP2, ATXN1, UQCR10, SLC22A15, MRPL52, FAM177A1, CLTA, RREB1, DEF6, SLC25A38, UQCRFS1, TGFBRAP1, DCTN1, UBE2QL1, SPICE1, ZNF669, FIGNL1, NUDC, WDR74, TTLL12, LURAP1, SEC11C, SERP1, ZIC2, CAMSAP2, ZBTB35, PPP2R2B, CALD1, STK10, G3BP1, SRPRB, CLGN, RRM2, USP6NL, MRM3, ZZZ3, RBFOX2, DKC1, TBC1D14, TMEM86B, SLC9D1, MRPS17, PNPLA2, RETSAT, AICDA, MB21D2, TRMT61A, PKD2L2, PCGF3, GRIP1, LRR1, USP18, L3HYPDH, S100A6, MIX23, NSUN2, JADE3, SELENOI, MRPS9, SNCA, LIPT1, FARSA, DDX21, DPF2, KCTD15, CEP170, GATM, PCNX3, CLN6, MRFAP1L1, DUSP14, DDX3X, PCGF2, VDAC1, IVD, PPID, GTPBP4, DARS2, IMPDH2, RPL7L1, STK38L, CGREF1, TUBB2A, NOC2L, ACIN1, XRN1, CD44, KCNQ4, OMA1, ORAI1, CDKN2B, UBR7, SPNS1, ZNF511, ZFP36L2, DAD1, METAP1, LOXL2, OXCT1, QRICH2, NEIL2, KIF1C, CNOT10, SOX12, ARG2, NPM1, DFFA, GTF2F1, EMC7, KIN, MAPK1IP1L, PRCC, PABPC3, SND1, PHC1, GLT8D2, UNG, NAP1L2, FNTA, ZC3H7B, ASXL2, EIF2D, HERC1, ZBTB40, SNF8, UCHL3, GAB2, MRPL19, MRPS24, PPP2R3C, COL1A1, KCTD6, ZC3HAV1L, PERP, TRIM62, ZC3H10, QRICH1, HSD17B1, SFXN1, USP9Y, GRPEL2, TMEM63B, SLC5A6, CNN3, SLC25A3, ZNF420, VSNL1, ZRANB3, ASNS, CCL28, CNOT7, PROM2, RAB1B, DDHD1, OTUD5, KCNQ2, RPS28, OSBPL10, RPS27A, ZNF488, ATOX1, TUFM, TRIM58, MTFP1, RNF103-CHMP3, CPSF2

Column: 12864_2018_4810_MOESM6_ESM.xlsx-comb_NonRisk_up-Unnamed_18
Genes (29): PPP2R5E, PPP2R5B, MSI2, PABPC4L, PPP2R5A, PABPC3, PPP2R5C, PCF11, CPSF2, CASC3, PPP1CB, CPSF4, ACIN1, GSPT2, PABPN1, ALYREF, PNN, PAPOLA, PPP2R3C, CPSF7, NCBP2, SMG5, CPSF3, PPP2R2B, DAZAP1, BCL2L2-PABPN1, NXF1, PAPOLB, ETF1
